Paper: PMC9456691
Gene lists read by software from the paper's tables and supplementary files (Rummagene). Names were converted to human gene symbols, whatever the organism studied; row order is not kept.

Column: CAC2-42-828-s001.docx-1-Gene
Caption: The human and mouse PCR primers used in this study are shown in Supplementary **Tables S1**  Supporting Information  Click here for additional data file
Genes (5): CD274 CXCL11 GAPDH CXCL10 HMGA2
